Paper: PMC10716975
Source: Rummagene, which extracts columns of genes from supplementary tables. Genes are given as human symbols even where the study used another organism, and not in the table's order.

Column: 12576_2019_Article_708.nxml--Gene
Caption: expression were analyzed using the 2−∆∆Ct method. The primer sequences are shown in Table **1**  Sequences of the primers used for qPCRRamp1HIF-1αVEGFVEGFR1VEGFR2iNOSeNOSGAPDH
Genes (5): GAPDH, FLT1, VEGFA, KDR, NOS3
